Paper: PMC12290085
Gene lists read by software from the paper's tables and supplementary files (Rummagene). Names were converted to human gene symbols, whatever the organism studied; row order is not kept.

Column: 44276_2025_158_MOESM1_ESM.pdf-0-ABCA13
Genes (23): ADCY8 AJAP1 ACTL7B ADGRV1 ATRNL1 AKT1 ABL1 AR BHLHE22 ATAD2B APC AJUBA ADH1B ALDH2 ADGRB3 ATP10D BCL11A ALK ARID1A ADAMTS5 ATM ADAMTSL1 ABCA8

Column: 44276_2025_158_MOESM1_ESM.pdf-1-BNC2
Genes (54): DBX2 CCNE1 CHRM2 CFH CCT8L2 FAM135B EGFR ERBB2 FAT2 EZH2 CDK6 EPHA6 CYP2A6 BRAF EP300 BRCA1 DMD BRCA2 CCND2 CNTN3 CREBBP CDH10 EYS FAT3 CNBD1 CTNNB1 CCND1 DCLK1 ERBB4 EPHA3 CSMD1 CDH1 CACNA1E CNGA4 CDK14 DPYS BOC DPP10 CYP7B1 DCAF4L2 FAT1 CSMD3 CCSER1 FBXW7 DNAH6 CNTN6 DCAF13 CSF1R CNTNAP5 DDI1 DNAH5 CDH22 CDKN2A DNAH7

Column: 44276_2025_158_MOESM1_ESM.pdf-2-FGFR1
Genes (55): MPL GPR156 KLF5 LRFN5 GNAS HNF1A FGFR2 KCNQ3 FSIP2 FLT3 LRP12 MCHR1 KDR HMCN1 FPR2 GNA11 KSR2 FRG2C KMT2C MUC17 GABRG3 KCTD8 HLCS IDH2 HTR1A FLG LRP1B HRAS LRP2 KIF2B KCNV1 MUC16 H2BC13 GRM1 GNAQ MGAT4C MET KCNH7 MLH1 FNDC1 KRAS FOXA1 KMT2D KCNH1 INHBA MTOR LRRC18 FGFR3 JAK2 IDH1 GTF2A1L KIT IFI16 FSTL5 JAK3

Column: 44276_2025_158_MOESM1_ESM.pdf-3-MUC4
Genes (57): RAF1 SNTG2 RSBN1 PDGFD SLCO4C1 RP1 PCDH15 PPFIA1 PTPN11 SCAND3 RET PLEKHH1 MYC RB1 SMAD4 ROS1 PIK3CA PDYN NF1 NTRK1 PRDM1 NEUROD4 PCDH17 PCLO SMARCA4 PTEN SOX11 PDE4D SDK1 NRAS NPM1 SIM1 NKD2 RHOA PDHA2 PPP1R3A SLC6A19 SPART NOVA1 NFE2L2 RYR2 NRXN3 PDGFRB SOX2 SEMA6D NRG1 NOTCH1 RIMS2 SOX5 SMARCB1 PTN SFMBT2 SMO NOTCH3 SFRP4 RIMS1 PDGFRA

Column: 44276_2025_158_MOESM1_ESM.pdf-4-SPOCK1
Genes (52): ZFP42 YAP1 ZSCAN20 SSTR4 TGFBR2 TRIM41 TRPC7 TP63 ZIC1 TRIML2 WDFY4 ZNF717 UCHL5 TP53 ZBTB20 ZFHX4 TTN TERT ZNF536 XAB2 UNC13C ZNF107 ZNF518B TMEM132D SYNE2 TULP2 WWOX TET2 ZNF267 TRPC4 USH2A ZNF549 TG ZNF750 STON1 TPTE THSD7A SRC TMEM196 VHL SPTA1 TRIO TSC1 SYNE1 THSD7B STK11 TRPS1 XIRP2 TTC28 TMEM132C STAC TFAP2D
